Source: Rummagene, which extracts columns of genes from supplementary tables. Genes are given as human symbols even where the study used another organism, and not in the table's order.

Genes (352): PYDC1, GABARAPL1, MAP1LC3A, SLITRK5, ARMC7, STIP1, ACSL4, TRMT2B, SLC25A25, NUDT10, NTHL1, RASGRP2, COL2A1, PNMA1, AMER1, AFF2, PCBP3, TOX2, LMAN1L, TRAPPC6B, ALKBH8, DNAJC24, ZNF503, ADNP2, WDR45, RHOT1, SEL1L, CBX7, KPTN, USP35, DOK5, PRPSAP1, RABGGTA, ACP2, SLC27A4, USP51, ZNF169, TMEM229B, NUTM2B, GRIK5, ARHGEF7, PIN1, UBE2S, ARCN1, ERCC6L2, DNAJA3, ZSCAN18, SGSM2, FXYD6, ZCCHC12, SLC8A2, NPAS1, CALHM1, TDP1, SLC38A8, ZNF829, SC5D, DBF4B, ZNF410, KIF20B, AMN, FRMPD4, C11orf58, NPIPB12, GABRB3, SUDS3, NEU3, MAP1A, DNASE1L1, IGFBP6, PGAM5, NAT2, KDM2B, BTBD1, TTLL12, SPIN2B, GPR137C, HK1, NAPA, FGF14, FBH1, IGHMBP2, VTI1A, NAPG, RAB35, SLC35C1, DUOX2, MAP1S, PITPNM1, UBE2L3, VWCE, NOTUM, IER2, PDZD8, TK1, RPA1, NCAN, FSIP1, RORA, MLST8, MORN4, ESCO1, CDYL2, APMAP, NANS, DDA1, ACOT4, TBCD, B3GALT5, TLN2, RTL6, VPS33B, UBL3, NOPCHAP1, SFRP5, MARK4, CBX4, ZFP91, TMEM97, ABHD12B, NUDT11, GPR162, FUT1, RDH13, RTL5, NPIPA9, KRAS, RPGRIP1L, ZNF623, ISM1, DLK1, PITRM1, CITED1, MBTPS2, SUMO3, GAS7, DAAM1, PLBD2, FAM174B, KNSTRN, LRRC4B, NIPSNAP3B, FXR2, CABP1, SLK, B4GAT1, DOK4, TTC39C, GCAT, PNPLA7, ZFP1, MFSD12, CIC, ENTPD6, SACK1D, CDADC1, YBX2, MPPE1, ZNF587B, KATNAL1, MOV10L1, RTN4RL1, OLFM4, MAPK1, CDIPT, DAPK1, ASMTL, SREBF2, MTMR4, SLC24A3, NUAK1, PRPH, INPP5F, TM2D3, RANGRF, FAM110A, PITPNB, RAB2B, TM7SF3, TBC1D10C, NELL1, CHST15, ANKRD16, C9orf40, NBR1, SYT7, ANGPTL6, ATP6V0A1, DACT3, CYGB, PKNOX1, DBP, PDZD4, CFAP119, KRTAP5-1, BTBD10, ZMYND11, CD99L2, HERC1, DAB2IP, PATE2, DNM1, NECAB2, ARMCX2, CSDC2, PLEKHA5, FANCM, ERC1, TUBB4B, CHAMP1, RNPS1, STK32C, RBFA, RBBP7, SNAPC2, BEX1, NUP93, BABAM1, PRUNE2, KISS1R, ATF5, ARHGAP44, SLC25A32, R3HDM2, MCTS2, RIMS2, IGSF22, ADISSP, RSL1D1, PRR36, BICDL1, ASIC1, C11orf87, PLPP6, ALG12, CLEC4G, PEX26, MINK1, NPTXR, G6PC3, LIPC, NPIPA5, KCTD17, KCNB1, TRIP11, CHGA, TMEM132E, PCCA, ERVK3-1, JPT1, FREM1, ASPHD2, ATL1, TTC19, WDR5, ZNF529, SLC7A1, VAC14, SEC14L4, CPT1C, NOMO1, WFDC1, PDCD7, PCDH19, PLPPR1, ALG11, KCNN1, CTIF, RMI2, ANO5, TOMM40, USP5, PRKCB, EPB41L3, CYP2A6, AARS1, NKPD1, GSG1L, BAG5, ZNF843, CDR2, UBAP2, SLC35F4, TMEM132B, SBNO1, PHLPP2, NEURL1, PNPLA3, LPCAT4, ABCG4, KAZALD1, RBM12, ASAH2B, CATSPERG, SMC2, ZNF582, SIRT3, IL11, RTN4RL2, HSD11B2, ANKS1B, SAMD12, PVALEF, C12orf75, CEMIP, AKAP5, INSYN2A, MMD, ALDOC, TXNRD1, AREL1, TM9SF3, ANO1, AMN1, BRSK1, ACLY, CDC6, CYP46A1, ASB2, PPM1E, CTXN1, CASK, EDC4, DISP2, EXOC6, DESI1, TP53BP1, EIF4G2, BAG4, SCARB1, DPY19L2, TRMT6, ESYT1, CENPV, DEPDC5, PGAP6, BLTP3B, CCDC144A, PI4KA, DNAL4, PIP4K2C, STK24, MPP2, GPR173, PAK5, AFG3L2, ARC, ZNRF1, MAGIX, BCL11B, ZNF180, ACACA
Column: elife-70779-fig8-data2.xlsx-Raw_enrichment_results-Unnamed_288
Caption: of the adjusted p-value of each term. See also Figure 8—source data 1 and **Figure 8—source data 2**  Enrichment results of the genes in the consensus module (colored ‘turquoise’)

Genes (356): ARHGAP28, TGFBR3L, HTR7, MAL2, DDX6, ZNF843, ESRRB, STRN4, KATNAL1, GALNT18, DAGLA, NSDHL, CABYR, CACUL1, LGMN, TMSB15A, ZNF329, CA11, UBE2S, DDHD2, MGAT5B, RNF41, KATNB1, TTC39B, NECAB2, ADAM11, FAM161B, PVR, OAT, B4GALT5, CCDC86, ENTREP2, FBH1, TRIM37, IL11, MAP1S, TMPRSS6, ZNF707, RHBDL3, ARHGEF25, COL5A1, DISP2, CACNG3, C12orf75, SERINC3, TCF20, NCR3LG1, CMAS, TPX2, LMTK3, COPB1, ZNF287, RNF26, DCT, DNMT3B, RAB26, PIP5K1C, CDKL5, BICD1, GNPNAT1, HACD3, ZSWIM9, BBC3, ZXDB, ENTPD6, MBTPS1, CBLN4, CEP76, EFNB3, CITED1, TMEM200C, C17orf107, UBL4A, BTRC, RAB35, ARMH4, PDXDC1, GSPT2, LRP12, LRRC10B, CBARP, SLC5A2, NALF1, OPA3, ADAMTS10, GDE1, DHDH, PSMC1, GSPT1, RAC3, TIMP2, TNK1, TCP11L1, CYP26A1, KPTN, NUDT11, EBF3, SLN, SNAP29, BMERB1, PGRMC1, FAM156A, CHMP1B, PHLPP2, MEGF8, UBE2L5, VPS13A, TM6SF1, DNAAF2, ADARB1, ACY3, GRB2, NARS2, MACROD2, CX3CL1, MYG1, TPM1, PDE2A, MAST3, PPM1F, UBAP1, CYP46A1, AFG3L2, ERCC6L2, GGN, SUGT1, TACR2, QTGAL, FBXO33, LRRC28, BICDL1, CSNK1G1, EPN1, MOAP1, PTPN5, TMEM132C, CSTF2T, BAHD1, AP2A1, UBE2O, FTCD, TUBG2, ZSCAN22, NALF2, HAPLN4, VAT1L, EIF3C, RDH11, BAAT, TLNRD1, EARS2, NIN, DHRS13, SPRING1, TRIM9, PWWP2B, ADNP2, TADA2A, PI4K2A, DRP2, STS, MAGIX, JMJD6, TFF3, SPTB, CNMD, MNT, SNN, SGSM2, ZNF875, NUAK1, GLOD4, NIPSNAP3B, BLOC1S3, PYGB, TACC2, LHX6, TAL2, KCNH4, CARNMT1, SYP, NUTM2E, TSPYL2, DCX, SEZ6L2, BRI3BP, ARL4D, B9D2, RTL1, NOG, TOP1, TOX4, MEI1, PIGQ, CPLX3, STXBP6, LY6K, TULP2, ABCA3, CENPV, OTUB2, P3H3, MAZ, ZNF668, BMP2, TNFRSF13C, PLD6, ACTR6, GOLGA7B, PSMD13, CBX6, CHGA, CALB2, ARHGAP20, MEAK7, GALC, SORCS3, SCN4B, ACOT9, C2CD4C, TLN2, MAP2K4, CDIP1, FGF14, SHANK1, UBQLN2, SULT4A1, ANKLE2, GGT7, DDX55, XBP1, G6PC3, GDPD1, PRPS2, ZNF410, LBHD2, KPNA3, CLP1, SYNGR1, TUBA8, NAA20, PGP, UNC119B, MAP4K2, PPP1R13B, CRY2, PPIP5K1, SNAPC2, PPP1R12C, EIF2S3B, PITPNM1, ZNF385C, ESRP2, GJD2, DNASE1L1, CDON, HROB, RTN4RL1, WNT5B, GNPTAB, RBP5, DLGAP4, STN1, HSFX1, WDR24, FANCF, ZNF367, CDYL2, NSMF, RHOF, ANO5, ELMOD1, AKR1E2, ZNF821, KCNK4, PANX2, USB1, ZMYND19, KCNMA1, FSCN2, CDK20, SGSH, ELAVL1, TIMM8A, SNPH, PTGES2, ANKEF1, PSD3, CD274, VAC14, CTSD, CDC25B, RIC8B, MAPK1, COPS2, ZFP28, SAMM50, TPCN2, RIMS2, GGA3, COX10, YWHAH, UBL3, SEC14L6, VMA12, ATRNL1, ZNF814, CORO2A, ZNF628, UNC13A, CLPTM1, SLC29A2, TCEAL1, CELF2, TPBGL, KICS2, MYH10, GLE1, ICAM5, PLCXD1, JKAMP, KRT222, NEURL1, SV2B, RMC1, CACNA1A, NALCN, CBX7, LRRC4B, KCNN1, GATC, MARS1, ATP6V0D1, DEDD2, MN1, SMARCD1, PCDH20, SLC16A2, PARP2, SPATS2, FTO, SLIT1, DIP2C, MADD, MED21, EML1, LIG3, SLC9A7, NUP50, U2AF1, TEX29, PFKM, SORL1, ANKRD54, SHFL, DYM
Column: elife-70779-fig8-data2.xlsx-Raw_enrichment_results-Unnamed_289
Caption: of the adjusted p-value of each term. See also Figure 8—source data 1 and **Figure 8—source data 2**  Enrichment results of the genes in the consensus module (colored ‘turquoise’)

Genes (350): ZNF574, CMIP, TEX30, DNM1, ZDHHC13, PCBP3, SEPTIN6, GFRA1, FASN, ACTN1, DGKE, ARHGAP44, HAS1, ZNF526, TCERG1L, FKRP, SSTR3, CHGA, CACNA1B, ZNF793, RAB15, TENM4, PACSIN2, MGRN1, EIF5, CTXN1, GAL, PIF1, AURKA, KLK10, SLC35E4, SLC26A11, KIF5A, PLCB1, MAGED4B, PNPLA7, TTI1, HDAC5, FGF14, TLE4, ATF5, SIK2, FRAT1, MGAT3, PPM1F, ZFR2, SNAP25, MFSD11, RAB35, RASL10A, EPB41L1, GNS, TMEM191B, HSP90AA1, SHROOM2, ICAM5, RBM23, PKNOX1, ZFPM2, PANK2, CALM1, CALCOCO1, DUSP14, LIN7B, ASB12, AFG3L2, ZXDB, G6PD, BORCS5, CDK16, TXNDC11, GNPTAB, DMWD, AKAIN1, ZGLP1, MYO5B, LIG4, DLEU7, RNPS1, ARHGEF17, CBX8, ZSCAN1, CSNK2A3, TXNDC16, CCN3, RAB40C, LPL, ALPK3, MAPK8IP1, ZNF570, CASKIN1, CELF1, LRFN5, DPH1, CACNA1F, CA12, NONO, GCHFR, CCR10, SPATC1L, CRNKL1, ZNF749, SMIM45, ZSWIM4, TMEM143, EFNA2, TPX2, BAHD1, TAF4B, HSP90B1, RTN1, ZNF821, DACT1, MCTS2, KIAA0513, FAM174B, TMEM132D, CPEB3, CHRNA7, DOK4, PKP2, PTPRT, CSNK1G1, TMEM132C, EIF3A, SCN2B, CCDC144A, MEIS3, USP27X, PLD6, SYN3, FEN1, SLC5A2, ELAVL1, CNMD, EIF3L, NUAK1, GSS, CRTAC1, CKMT1B, CSTF3, P2RX6, SLC35F2, PHLPP2, GPRASP2, RAB9B, LARP4B, RPUSD4, ASB8, TDRD9, PIK3R2, MEAK7, HSPH1, PIP4P1, LRP12, FBXL14, KCNN1, STN1, AVPI1, POLR3A, FBXL16, AP1S2, SIRT4, ADAMTS10, USB1, USP2, UBE2S, RUSF1, OLFM1, CCDC32, TDP1, HEXIM1, DUSP3, ZNF367, ANKRD29, RNF157, KCNH4, DDX10, ZDHHC5, NOMO3, CD99L2, DTWD1, FGD1, ABRAXAS2, ARMCX3, XBP1, CDIN1, GPR173, PDHA1, SYT7, CABP1, TK1, PLEKHA1, NAPA, PRSS8, UBFD1, RNFT2, ALG12, SORCS1, UBR7, ARHGDIA, NOVA1, RBP4, POU6F1, MAP2K1, WSCD2, PRPF19, YPEL2, SYNGR1, SPPL3, DKK1, HABP4, SLC35G6, TRIM9, SYP, PSPC1, RAI1, CELF2, HS3ST3B1, PHLDA2, PNPLA5, NMRK1, REXO5, PPP4R4, KCNH3, SOX1, UPK2, BCR, KCNJ11, PTPRM, FKBP1A, PPP2R5B, PPP1R37, PNMA3, THEM6, COQ6, GAS7, PSMD11, TRIM69, CALCA, GLA, MRM3, RAD51D, ATP6V0A1, FAM161B, KLHL1, NPAS4, KCNS1, SHC2, ZNF317, GNB3, CCNF, LYSMD4, CES5A, SEH1L, EFL1, PCDH8, CDYL2, OXGR1, CAMKK1, EIF2S3, KLHDC2, PSMD7, TMUB2, CCDC106, SFTPD, CEP76, CHD3, C2CD4C, ADNP, CARMIL2, SREBF2, CALML3, BMP4, LETM2, UBASH3B, SEC61A2, SVIP, EML1, DOC2A, CS, RTL6, CLSTN3, DPCD, RAP1GAP2, PCSK2, GRB2, ABCC1, FAM241B, PPP6R2, UBE2L5, INSL3, BCL7A, SYT5, ERVK3-1, SMG8, GABBR2, FANCF, SEZ6, KLHL35, RLIM, ULK3, ATP6AP1, PGAP4, BOLA2, SPIN1, SACK1H, SLK, XKR7, ST8SIA1, RAD23B, KRT17, ASMTL, RBM18, ARID3C, IRF2BPL, SPTAN1, SPRED3, LHB, ELFN2, INPP5A, ESRRA, CFAP20, RAB3A, PDXK, PKP3, KLHL13, SLC7A6, PEG3, FOSB, CAMTA2, RIC8B, CNFN, SNAPC3, BMAL2, PRRT2, LURAP1L, ZNF584, ZKSCAN2, RNMT, ACY3, MAGED1, DEGS2, TM6SF2, TPM1, HSDL1, ANO1, MOAP1, SHISA9, CLPTM1
Column: elife-70779-fig8-data2.xlsx-Raw_enrichment_results-Unnamed_290
Caption: of the adjusted p-value of each term. See also Figure 8—source data 1 and **Figure 8—source data 2**  Enrichment results of the genes in the consensus module (colored ‘turquoise’)

Genes (353): PELI3, MZT1, GSTO2, PCDH8, ZNF559-ZNF177, EFNB2, LSM12, KCNA4, CDK5R1, TUBB8, PDCD7, LRRC56, TOM1, MED9, ANKRD16, CNTNAP1, MMP15, NOMO3, RHOXF1, NT5DC3, SIRAL2, ZIK1, PANX2, DEGS2, OXR1, C11orf87, CALM1, FMNL1, INCENP, UNC119, CACNA1C, ZDHHC21, TBC1D30, NCR3LG1, UBQLN2, CSNK2A2, HS3ST4, NR4A3, ZNF132, PPFIA3, RNMT, WDR37, OPA3, TRIM72, TTC19, SIRPA, TMOD1, PPP1R3F, SOCS7, OTUB2, ZNF845, WDR44, TCF20, ATP6V0A1, SLC37A4, NEFH, PLEKHA2, GOT1, HCCS, GNAO1, PARN, FRAT2, FTCD, IGLON5, PRMT5, TEDC2, GATD3, PIP4K2C, SRPRA, KREMEN1, RPUSD2, GAL, CDCA5, PGK1, RBBP7, PLK5, GCH1, ZFP3, GPHN, NLE1, GLT8D2, RNASEH2B, MIP, ANKRD42, COX10, ENO2, ZNF821, LCTL, KIAA1549L, ZSCAN5B, ELFN2, ADAT1, KLHL42, BEX1, DAGLA, USB1, EXOC3L2, SLC27A2, SHC2, PNCK, SYS1, CEP76, TESMIN, RAB3A, FAM234B, CERS3, GALR3, SLC8A2, PALM3, OSTF1, PLD6, ENDOV, FAM24B, BCR, EVPL, CD163L1, WDR24, RPS6KA4, ZNF14, CENPN, PWWP3B, VCPKMT, BAG5, C16orf95, SPMIP5, B4GALNT1, HSPH1, MLST8, ELAVL1, AKAP1, KIF21A, PPP2R2D, UBR7, GNG13, TTLL1, KCNAB3, MMP21, GRINA, SYNGR4, ZFYVE27, MOAP1, GFOD2, SIPA1L3, ADAD2, GNPNAT1, FDX2, GALT, SH3GL2, IRS2, SCO1, KBTBD4, SKA3, CACNA1I, MMP24OS, RNF24, TBC1D31, PPP6R1, PCNT, NPAS1, RETREG3, XPNPEP1, ZNF41, DHX40, TEX30, SBF1, ATP6V1B2, EPB41L3, TMEM59L, COCH, KANSL2, SLC12A6, ZFP91, FAM156A, CDIPT, FAM219B, DEDD2, C2CD5, ZNF575, CKMT1A, B3GLCT, F7, HAP1, TRAF3, PNMA6A, ZNRF1, SACK1D, RILP, MGAT3, FAM168A, RIC8B, GIT1, TOM1L2, GDI1, CARM1, LIN52, ABCC8, U2AF1, CFAP61, DLGAP4, TAB3, WSCD2, RAB12, ZWINT, SCARB1, IKBKG, PPP1R3E, LGI1, COL13A1, SLK, GCHFR, ARHGEF9, MPZL3, ATP9A, GPR176, GOLGA2, SHC3, SMPD3, MAZ, STS, DET1, MBD1, UPF2, ESCO1, CD6, WARS1, ZNF304, CBX4, PLCB4, NKPD1, KRABD5, KCTD1, SH3KBP1, HNRNPL, ASPG, THY1, SHANK2, ZC3H7A, MAGED4B, HABP4, MYPOP, MACROD2, PIK3R2, CILP, FAM171A2, CABIN1, GPR137C, GSE1, CSTF1, HRK, GPR173, UNC119B, SOHLH1, CBX5, GSK3A, CCDC34, SIRT4, MADCAM1, DCTN5, MAPK3, TTC39C, EIF4ENIF1, SEH1L, CA12, MAFG, DGCR2, GLYR1, ZNF544, COQ6, BFSP1, HROB, FXR2, ARMCX2, TK1, RNF20, SLC38A6, LIN7B, ZFPM2, PGS1, DGKZ, ZMYND19, CAMKK2, ATP6V0C, P2RX5, USP47, KCNC3, MMP17, TMEM132D, SLC4A8, TM9SF4, TSPYL2, RABGAP1, ZSCAN22, OR7D2, MAGED2, PRPF40B, ANXA11, MTCL1, CORO1C, ZER1, C19orf73, JHY, MIEF1, KIF11, NECAB2, RPS6KA5, NEXMIF, ZC4H2, SGSM2, PLCXD1, RHOV, GALNT16, SORD, BAIAP2L2, PNPLA3, ZNF628, GLG1, B3GNT4, CPEB1, MAP6, DAAM1, ZNF541, FDXACB1, ARMCX5, GATC, CIPC, CDC123, LYNX1, ATP2A3, GRK5, TUNAR, FRMD3, NELL1, ZNF667, SEPTIN3, CARS1, MDGA2, ABITRAM, HERC1, TPX2, ZBTB7A, ADGRA1, CRYM, DACH1, PRPSAP1, SVIP, SRSF6, SIK2, CSNK1D, FGF8, PDE4C, TIMP2, NUDT10, IPO5
Column: elife-70779-fig8-data2.xlsx-Raw_enrichment_results-Unnamed_291
Caption: of the adjusted p-value of each term. See also Figure 8—source data 1 and **Figure 8—source data 2**  Enrichment results of the genes in the consensus module (colored ‘turquoise’)

Genes (353): PTHLH, PTPRM, RFK, UBE2O, PGP, RALBP1, FGD1, ATP6AP1, KDM8, TMEM145, FAIM2, TRAPPC2, SPNS2, CDHR1, ANKRD24, ANO5, MADCAM1, CACNA1H, FRY, XRCC1, EIF2AK4, SAMM50, FBXO34, ULK1, IL17RA, RASL10B, UBE2S, KLHL26, FBXO31, CABP1, ADPRHL1, TMEM65, RSPO2, UBQLN1, AP1B1, LY6E, DDX24, KNDC1, EFNB2, LTBP2, ZNRF1, CHP1, RAB6A, STX17, ABTB3, NOTUM, FLCN, PRPF19, RPP25, ANKRD54, C16orf95, L1CAM, LMNTD2, ZNF416, GSKIP, YIPF2, C10orf88, NPIPA7, CDH2, ZNF48, TMEM179, PIGS, RNMT, BLOC1S3, TUBG1, PRKACA, P2RX5, MAGEE2, CENPV, GRIN2B, MZT1, PLEKHD1, ESRP2, WARS1, RAB40B, INPP5F, RAI1, NALF2, USP51, HYOU1, RIMBP2, DNMT3B, CABYR, ZNF671, VPS18, PACSIN2, GID4, SHROOM2, NUP88, CANT1, C1GALT1C1, FBXL16, NOP56, CAMK1D, RTN4RL1, CFAP410, ZMYND11, ATG13, AMFR, DNAAF2, WDR25, ZNF559-ZNF177, MAP7D2, UBE3B, TMEM25, TTPAL, XK, NAPG, RMC1, SRP54, BRI3BP, SART3, SLC2A13, G6PC3, ZNF286A, SLC2A14, ARHGEF25, AMER1, INTS5, CYTH2, ZNHIT2, GDPGP1, SLC2A11, GDE1, STRBP, NOVA2, ASB7, SSBP4, INTS6, GINS3, TIMP2, PPFIA3, SHBG, NRXN2, ZNF132, CAMKK1, SPPL3, MEIOC, SLC25A17, FBH1, HACD3, KL, TESMIN, KCNA4, MCHR1, DENR, TDRD9, GLG1, PRPS2, PRKCG, OXR1, CYP2C8, METTL15, RAB3A, GTSE1, RBP5, BCAT1, LPCAT4, TBC1D24, CA4, USP10, TBC1D8B, ADPRM, TESC, SMNDC1, INCENP, ZDHHC22, RAD51, SEPTIN5, SFRP5, THOC5, ZNF324B, ZNF526, PCSK2, TMEM245, SHFL, EPOP, PGRMC1, SLC23A2, SLC30A4, DIAPH2, SLC17A7, DEPDC5, DKK3, VWCE, MEAK7, PIN1, ZNF267, TSPYL2, TBC1D13, BECN1, REXO1, FREM1, SEZ6L2, GRIN2D, ARHGEF9, EXOC6, DPP3, PRKCB, STK24, PDXK, PDPK1, UBL4A, PDXP, ARF3, PHF24, BCO2, EEF2K, VAMP2, ADAT1, ARHGEF7, CDKL1, ANKEF1, REPS2, CCDC91, ASIC2, ACVR1B, TMEM184B, PRRT2, GNPNAT1, RRP12, ASPDH, GALR2, FAM156A, RRP7A, SORL1, GPR68, CCDC106, HSP90B1, KAT14, DPYSL4, LRFN1, GATC, SYT16, CMIP, ZFP90, MROH1, NECAB2, FBXO3, LRRC20, PHF20, GPR173, SYTL2, TTC39C, IGHMBP2, MBD2, SGSM1, RASD2, KLF5, ASMTL, SLC22A17, FOXRED1, SPRYD4, AMN, MMP15, SGSH, GPRASP3, WFDC2, FGF9, NCBP1, KCNT1, ADAM9, FAM209B, INSM1, ZFY, PFKP, DGAT2, TTC7B, WSCD2, CDKN3, CKS2, DPF1, ARHGAP20, GRAMD1B, ZNF630, CABIN1, BBC3, ZNF134, XKR7, METTL22, QPCTL, RNF34, ADAMTS10, KPTN, LIN52, FKBP4, STAMBPL1, SHANK3, TMUB2, NUDT11, NALF1, MCAT, HSPA12A, ARL14EP, SORCS3, GRIN3A, NDRG3, CFAP20, COASY, PTRH2, JKAMP, UBE2D1, KLHL10, ZNF93, ESYT1, WDR76, PCDH20, KCNC1, CACNA1B, ADSL, C19orf73, POLR1G, CSNK1G1, ZNF667, PCNT, RRAGA, YEATS4, C12orf75, AAGAB, NPM3, EIF2S1, ZNF584, CWF19L1, GSTO2, KRTAP5-7, AGAP2, TRUB2, PYDC1, POLRMT, B3GLCT, AP3B2, SEC61A2, ZFP64, HAS1, NOMO1, TMOD1, GSPT1, NUDT10, STIM1, ADAM12, NPTX1, C20orf203, TCEAL1, MAPK8IP2, MAP3K14, C1QTNF4, UNC79, SLC38A8, GABPB1, PDE4A, LZTS1, CORO6, HERC1
Column: elife-70779-fig8-data2.xlsx-Raw_enrichment_results-Unnamed_292
Caption: of the adjusted p-value of each term. See also Figure 8—source data 1 and **Figure 8—source data 2**  Enrichment results of the genes in the consensus module (colored ‘turquoise’)

Genes (351): CDKN2D, CCSER2, LMO7, DIP2C, SART3, ZNF689, TOM1L2, WNT11, H4C16, CACNA1H, BRMS1L, ATRX, MAP2K4, GINS3, MLX, PSTK, RPS6KA3, IL17RA, FTSJ1, VPS11, PLA2G15, LY6H, RAC3, AP1G2, B4GALNT1, PALM, ZSCAN5B, STS, FSD1, WNT8B, FBXO21, TTC12, GIT2, ZNF317, ITFG1, CDIPT, KLF5, TUBG2, KCNK15, CLSTN3, SLC38A8, WDR25, CAMSAP1, CPAP, CDKN3, TAMALIN, RRM1, BEX1, VRK1, NAPB, SORCS3, TTLL12, USP10, PDXDC1, CABP1, SLC12A1, CSTPP1, ZFP1, RNF139, ZNF519, HSDL1, CBX8, ACOT8, PIP4K2B, TTC39B, ZNF66, UBQLN2, SSBP4, DENND1A, PLCXD1, SLC26A11, NEFH, CCDC88C, CATSPERG, ZNF610, ZG16B, CAPRIN2, TBCD, GNB1L, POLR3F, KLF16, PPFIA3, TSC22D3, SIK2, RPTOR, SHFL, DYNLT3, RTN4RL2, AFG3L2, UNC119B, RNF41, KDM2B, CCDC144A, CDH3, LBHD1, ZNF814, RTN1, CA4, CDS2, CCDC177, TMEM63C, VAT1, IFIT1, MARCHF9, PRICKLE1, RABGGTA, CSNK1G1, ATP6V0C, PRDM4, BUB1B, TIRAP, ALOX15, ARMCX5, PDCD7, FGD1, GDI1, KIAA0513, DYRK1B, RPAIN, ZFP28, JAG2, TNFRSF11A, CRTAM, ZNF324B, IGHMBP2, SCAMP5, ABCB9, TTC39C, AMER1, C12orf43, SYNDIG1L, FOXRED2, KCNIP2, SNAP25, RNF157, TLL2, GGT7, DUSP5, MPPED2, GRIA3, UBE2I, CDC123, AP1S2, LBHD2, TUBB8, BMAL1, CYP26A1, DOLK, LRRC10B, CELF2, GATD3, GJD2, B4GALT6, TEX29, GLS2, EFTUD2, PLEKHA1, ICAM5, ME3, UPB1, AACS, CAPRIN1, KLHDC2, DIRAS2, TMTC1, PTPRA, LIG4, TM9SF4, ARCN1, MLLT3, ZNF521, CAPN1, GFRA2, FOSB, DCUN1D2, MYO15A, RAE1, SCX, ZNF324, MAGED2, SKOR1, PTPRR, HPS4, ADAD2, TUBGCP2, SPINT2, NALF2, NECAB3, ACLY, HDAC5, MPPED1, CABYR, RSPO2, ZNF774, SERGEF, RHEBL1, GSK3A, SHANK3, SLC17A7, PDZD8, VAT1L, JPH3, MTHFD1, ZDHHC24, TRIM69, CALM3, PPP4R4, L3MBTL2, EPN1, NBEA, PPME1, ARMCX2, C2CD2L, ITPKA, OTUB2, RPS6KA5, SLC2A3, SCAF1, NCBP1, CORO1C, CYTH2, FRRS1L, MAGED4B, CEP170B, SHISA9, MEGF8, ITFG2, RNPS1, ABAT, DNAJB5, SGSM2, TMEM272, AKR1E2, GCNT1, ASB2, RANGRF, CACNG3, KRTAP5-8, ST13, TFAM, GCAT, RASSF7, CRTC1, EPB41L1, CANT1, ESCO1, DSN1, LRRC4B, SUMO3, DACH1, ATL1, ELL, DLG3, WDHD1, CERK, CCDC3, MRTFA, KL, ATP2A3, NF2, SGSM1, GOLGA7B, ADGRL1, TMEM132E, REXO5, DMWD, NHS, TMEM229B, APPBP2, CRHR1, RACGAP1, MMP17, NAPA, CHAC1, EXOSC1, ZNF154, RASGRP2, TIMM29, SVIP, KRAS, RAB12, CORO2A, ZNRF1, PARVB, YWHAH, ZSCAN22, DMXL2, NUP93, NUAK1, SLC16A8, TMEM121B, LENG9, INSYN2A, RMI1, SORCS1, INTS5, MAP2K1, SLC27A4, DNAL4, TMEM74, FLOT2, RTN2, METTL2A, TSPYL2, CHD3, NUDT11, NPIPA9, HCCS, PKIG, BTBD1, BEGAIN, ATXN7L3, DACT1, SEPTIN6, ANGPTL6, LRRC37B, KCTD13, KCNA4, HS3ST2, ZNF222, TM2D3, SBK1, TMEM132A, INVS, AREL1, NRGN, NAPG, TRAPPC2, TP53TG3D, TPCN2, DKC1, TM9SF2, BSCL2, NDRG4, RUSF1, STK32C, GLT8D2, CYGB, SMC2, DNAJC24, MEIS3, HCN2, CSNK2A2, PACSIN2, SPOCK2, PUS1, DDX55, PGBDF, ADAM32, CYP24A1, DBP
Column: elife-70779-fig8-data2.xlsx-Raw_enrichment_results-Unnamed_293
Caption: of the adjusted p-value of each term. See also Figure 8—source data 1 and **Figure 8—source data 2**  Enrichment results of the genes in the consensus module (colored ‘turquoise’)

Genes (351): GPR173, RBM20, PRMT7, RHOF, POLR3B, SLC2A14, CAPN5, ANGPTL6, BEX5, ANO1, SPIN3, BECN1, BTBD10, ZKSCAN2, USP51, HAS3, SEZ6, MYCBP2, DUS1L, MPP1, FGF22, CORO1C, RYR1, ZNF521, P4HA3, TPCN2, NPTX1, ATP8A2, UNC119B, CHST15, SCRT1, TMEM132C, UCHL3, JHY, ZC4H2, RETREG3, DRD2, SYAP1, SLC8A2, MPND, YPEL4, TIGD3, TRO, SQLE, UPF2, SHANK1, SORD, GRK3, C20orf203, SSTR1, MTFMT, ZMYM3, PEX26, UNC45A, OPTN, MAGED2, ZNF562, CSNK1G2, CIC, LDHC, ABCG4, GLTPD2, OTUB2, HACD3, ASMTL, RIMS4, MCU, MRLN, PCDH19, AP2B1, BTBD6, VAPA, SEMA4G, EDN3, PHKB, ASXL3, HDIP1, NIPSNAP3B, NOS1, TM6SF1, ZC3H7B, UPF3B, ZMYND11, RTL6, C15orf61, KCNK15, ZNF28, MBTPS2, RBP4, CDKL1, SNCG, RERG, EPB41L4B, WSCD2, ERVK3-1, ST13, SYNGR1, GLE1, MTRFR, PITPNM3, PUS7L, LBHD1, DLGAP4, DENND5B, SLC8A3, CA11, GNG3, PNMA8C, EEF2K, CTSF, MN1, PGAP6, NRG4, ULK1, METTL2A, MZT1, MMS19, GSPT2, PWWP2B, TRHDE, PRMT1, HPS4, SLC35F4, UBE2G1, CBX4, QPCTL, DUT, MAP4K2, SEC23B, PKNOX2, DHRS11, ZMAT4, BCL11B, AGTPBP1, HBE1, LYSMD2, TLK2, PTGES3, TRAPPC2, GCH1, ARHGEF7, ANKRD16, GSS, PYCR3, GNAL, EARS2, SOX1, ZNF711, ELL, NANS, MEAK7, PLD6, BMAL2, TRMT6, NMT1, MBTPS1, NIPSNAP1, SHROOM2, RTL10, CS, AKAP8, ZNF430, MED9, UBE3B, RHBDL3, ZSWIM9, RDH13, ZNF324, EBF3, ZNF285, ZFP1, FLYWCH1, PTPA, KCTD1, CHP1, LTBP2, SPTLC1, RRN3, SCAF1, NDRG4, ACSL4, TBC1D22A, SYN3, GID4, CACUL1, SMARCD1, AHNAK2, CFAP119, ARG2, KIRREL3, TEDC2, DAAM1, LMTK3, CASK, KLHDC4, SNAPC3, KLHL9, CARM1, ATP2A2, FDXACB1, CABP7, BAIAP2, KIAA0513, AP1S2, CALY, MRTFB, CMIP, GABBR2, RBFOX3, TPSB2, NHSL2, CAPRIN2, ZBTB25, UBL4A, TMX3, PDHX, SYBU, DPAGT1, DACT3, PDPK1, CBX8, RAB3D, DUSP3, RCN1, PCCA, ISM1, ARMH3, ZSWIM3, NIN, SPRED1, WNT3, TTC39C, RAB9B, KRABD5, IRF2BPL, MAPK3, RNF121, DISP2, CNFN, TBC1D25, TMEFF1, CCNP, CNNM1, NGB, BAIAP2L2, DOK5, CLCN7, DNAJC24, SLIT1, ACYP1, AIRE, ZNF814, GPR68, TUBA1B, GOT2, XIAP, TMEM59L, MNT, ZBTB45, RAI2, BEGAIN, SAMM50, JPH4, FGD1, TUNAR, NOP9, MAP1LC3A, KCNH4, RBBP9, IRS2, TMEM74, TLCD3B, PRUNE2, QTGAL, GGN, NR4A1, ZSCAN5A, NBEA, MAB21L1, LARP4B, ZNF324B, PLPPR3, SLX9, SORCS1, ARHGAP44, EIF3C, DDX6, OPA3, CD6, CAMK1D, TMEM250, ICAM5, XPNPEP1, CHAMP1, GSE1, CYP27B1, FOXJ2, LASP1, SEH1L, ATP7B, CPT1C, FAM171A2, ARHGDIG, ZNF582, EIF5, PPP4R4, ESCO1, RANGAP1, SMIM17, PDE4A, TRIP11, CX3CL1, CCDC34, BLCAP, C10orf88, ZWILCH, NPM2, CABYR, SPPL3, SLC38A6, PRPSAP1, LRRC57, TMPRSS6, CCDC92, ANKRD54, KCNAB3, ALKBH5, HROB, PNPLA3, NDEL1, USP7, TTLL12, CSNK2A1, JMJD6, LHX2, VAT1L, MADD, DEAF1, RHNO1, DLK1, VCP, HOMER3, TXNRD1, PANK1, RNF34, GNRH2, GALNT9, BSCL2, ENTPD6, SYT7, NAALAD2
Column: elife-70779-fig8-data2.xlsx-Raw_enrichment_results-Unnamed_294
Caption: of the adjusted p-value of each term. See also Figure 8—source data 1 and **Figure 8—source data 2**  Enrichment results of the genes in the consensus module (colored ‘turquoise’)

Genes (350): TUBG1, PTPN3, TUBA8, ADAT1, ZNF584, CDR2, CORO2A, TTC9, RCCD1, TAFA5, ATXN7L3B, ALOX12B, REX1BD, PDE2A, AP1S2, MACROD2, CRNKL1, CHORDC1, ADARB1, USP51, RTL1, MAB21L1, SEC23B, SH3GL2, NDFIP2, ZNF48, WASHC5, HACD3, HNRNPL, METTL1, FRAT1, AKAP5, ZNF667, TMEM266, MYBBP1A, LMO7, TMOD2, BBIP1, RAB39B, ADPRHL1, PGAP6, SHANK2, SCAI, RNMT, DDX24, MYH10, ATL1, IARS1, CCNA1, BCL7A, BSCL2, PRPH, CDC50B, NHSL2, RDH11, RNF6, SYT5, STT3A, MAPK3, SMNDC1, PEG3, GPN3, TBC1D24, NKX6-3, ACOT9, HAUS2, DLK1, GSE1, RIC8B, GSG1L, AP3D1, HSPA8, MTHFD1, PARN, ASMT, RPRML, CDKN2D, SPRN, EID3, CDYL2, ZCCHC18, JAG2, GOT2, AR, ABCC1, ELAVL3, CPT1C, RASD2, SEZ6L, SULT4A1, PUS1, MAGED1, C2CD2L, HPS6, MFSD11, TCP11L1, GIT1, MPP2, KATNB1, PDZD7, ACACA, SMPD3, KCNJ4, ZFP28, KSR2, PARVB, UCHL3, FHIP1B, GOT1, RTL5, CDH8, KRT86, YWHAB, HSDL1, ZXDB, SLC39A4, AREL1, CCDC32, ZG16B, FAM110A, UBFD1, JKAMP, XPNPEP1, SLC9A7, GALK2, AZU1, ACSL4, TMUB2, ICAM5, CCDC6, VRK1, ARHGEF9, PRIM1, TMEM117, SPNS2, PHLDB3, G6PD, UBXN6, NUDCD1, POLE, ASXL3, MIP, ZCCHC3, LGMN, WDHD1, PSMD11, ZNF714, SYAP1, DMWD, DHRS2, CCDC3, PLPPR1, TRIM9, TSPYL2, ECD, AMN1, FBXL19, PNMA8B, KIAA0753, BEX1, FGF17, SPHK2, C1GALT1C1, RBBP7, NLGN4X, ATF5, ATP6V0A1, DAPK1, ZNF180, MEIOC, CAMKK2, AP2A1, RAB11FIP3, CCDC88C, RTF1, GLCE, ARVCF, KLLN, FLCN, MGAT3, KCNA4, SLC2A3, CFAP410, DOK6, RASL10B, KLHL26, FUT1, PIN1, PPP2R5B, RAI1, WIZ, CTU2, DET1, NBR1, ARMH4, CHM, UPK2, HAPSTR1, SPRED3, NYNRIN, GLT1D1, MAPK8IP3, PKMYT1, DENND5B, TTC9C, EPS8L2, AP1B1, EVL, KLK10, TMEM143, GPRASP1, SPTY2D1, MN1, BRI3BP, PTPRO, C17orf107, UNC13B, M6PR, TCERG1L, ZW10, ARHGEF7, NPAS1, USP2, FDX2, SLC25A45, COPB1, SPTAN1, LONP2, TMX4, DAGLA, NRSN2, CDH22, FBH1, NETO2, BAIAP2L2, PAK1, CDH2, PSTK, RAP1GAP2, FSIP1, GGT7, MAP2K5, YIPF2, PAFAH1B3, ZNF267, CHMP1B, ASB6, HSPA14, TRO, AHSA1, NDRG3, UBE2O, KIF20B, RCN1, MORN4, C16orf95, USP10, CBX4, WDR37, RANGAP1, FBXO33, RBM12, ESRRB, UBQLN2, PALM, KLHL42, UBE2I, TEX29, PVALEF, VSTM2L, C14orf132, RMC1, ZNF623, KCNJ1, OSBP2, AURKA, CLP1, SEC16A, ZNF473, SGSH, RPTOR, FASN, TRMT61A, INPP5A, CYB561, GNAL, SBNO1, TSPAN9, CBX8, GIT2, NALCN, EIF3A, SPPL3, CCDC87, MAP2K1, NECAB2, ELAC2, CDKN2A, NOL4, DCX, CELF1, VWCE, TEF, UBE3B, TAL2, ACBD4, WDR13, HIPK4, GDE1, ATP23, PLXDC1, SART3, SEC61A2, CHTF8, SLC35G1, OAT, DCAF12L2, RAB9B, SACK1G, SAMM50, FJX1, DRG2, VPS13A, SLC25A42, PGM2L1, POU6F1, TTC5, ZNF521, ZSCAN18, CSMD3, BOLA2, CRIP2, CABP7, CDKL5, HCCS, CIPC, SSTR3, LSM14B, ZSWIM9, ALG11, ZNF468, ANO1, DIP2C, PYGB, NUP50, NR4A3, RHOF, ADCYAP1, AFG2B, AVP
Column: elife-70779-fig8-data2.xlsx-Raw_enrichment_results-Unnamed_295
Caption: of the adjusted p-value of each term. See also Figure 8—source data 1 and **Figure 8—source data 2**  Enrichment results of the genes in the consensus module (colored ‘turquoise’)

Genes (348): VAT1L, MAP2K1, RAD51, CSTF1, MAPK6, MED16, CDK8, FOXRED2, TEDC1, JOSD1, CHST15, NIN, TMEM132D, CDCA5, TK1, EPB41L1, GNG2, FBXO31, CMTM1, BAIAP2, RNF34, ADSL, SHANK2, RTL1, B4GALT6, B3GNT4, NUAK1, CORO1C, BEAN1, SBK1, SCYL1, FRAT2, NF2, TRIB1, TBC1D3L, TTI1, TUBG2, MOCOS, ZNF213, XIAP, ZNF845, CFAP119, ZSCAN29, BAIAP3, ZFY, FXYD6, NGB, STS, PNPLA3, JSRP1, SLITRK5, IGLON5, GABBR2, AMN1, MESP2, KIFC2, GINS1, LARP4B, MAGEH1, CIPC, ATP2A2, ADGRA1, RTL5, NAV3, NPIPB12, CELF2, FOXK2, SLC27A2, RFC5, ZNF48, TLL2, FAM216A, HSPA5, HYOU1, ACRV1, CENPP, FEN1, BICD1, CLPTM1, ZGLP1, KIAA1549L, MYBBP1A, ZNF519, CABYR, ZWILCH, AACS, RTN3, RAD23B, NUP88, BCL7A, WARS1, EPB41L3, STX1B, ANK1, LRRC4C, BRSK1, NOMO3, AP1B1, GARIN5A, UBOX5, RAB11FIP3, RPAP1, CYGB, PJA1, DUSP3, GIT2, SYNGR4, RAI1, CHUK, RINL, SUMO3, AP2A1, ITFG1, SKOR1, NOMO1, UTP23, ALOX15, CAMKK1, DIPK1B, INSM1, ADAM11, TOM1, RYR1, MYCBP2, HS3ST2, TOM1L2, ECPAS, PI4K2A, SPTBN2, KIAA0513, IDH3A, PRMT8, CDT1, ZBTB25, ALOXE3, KCTD14, TLE4, MYO15A, PRC1, LRRC10B, TIMM29, SPRYD4, APMAP, TMEM223, RTN1, UBQLN2, NPEPPS, PIGT, RRAGA, KCNC3, GSS, NKX1-2, FLYWCH1, C16orf95, TEX30, CALM3, DUSP5, FGD1, TMEM184B, YIPF2, ZNF208, CDKL5, MOV10L1, SPTB, ANGPTL6, MBTPS1, PDHA1, APBB1, MAP3K9, IKBKG, COASY, NNAT, INSC, DMTN, TRIB3, PRDM4, CHGA, SPIN2B, GABARAPL1, LRFN5, CDK20, DAAM1, TMEM143, PANK1, SLC26A11, ZNF416, ZNF132, CMAS, POLD3, MPPE1, RBBP7, DESI1, PCBP3, LOC122526780, SLC4A8, CDK16, TIPE1, TP53TG3D, RNF112, DDX55, TMEM74B, PNMA8C, DBP, CYP2E1, ZER1, TADA2A, ACTN1, MMP15, RTL6, TCP11L1, KRT8, SOHLH2, STXBP6, DNAJC9, HSP90AA1, CHAMP1, HTR7, NELL2, PGAM5, SLC16A2, RCVRN, ZNF707, HS3ST3B1, PITPNB, MEIOC, GRIN2A, ALKBH5, PDXP, CYP46A1, PFKP, SMARCA1, KLHL13, SHOC2, ATP6V0C, ITPKA, BAG5, ARL14EP, TRAPPC2, SLC30A4, SMNDC1, GALNT9, CDC123, PLCB1, TOMM34, PANX1, PRR19, ZNF365, IGSF22, SYAP1, RAB40C, MAGED4B, ATP23, SS18L1, ZCCHC18, TAFA2, UTP4, CRTC1, NAB2, PDE4A, THUMPD1, CAMKK2, NUMBL, FAHD1, RNF215, SPATA7, SMIM17, RPGRIP1L, NUDT14, ACE, NMT2, LSM12, NOLC1, DKC1, PPP2R2D, BORCS8, GPR176, KIF23, CORO6, PTHLH, THY1, OPTN, HEXIM2, ZNF653, ARHGEF17, BFSP1, GATD1, AMER1, ARHGEF9, LMO7, ADAD2, GSKIP, KBTBD4, C11orf71, CPNE6, TBC1D16, TRPC5, GPRASP2, SYBU, RTN4R, BBC3, CDH2, CBLN2, CLTCL1, ZNF544, STX17, KCNH3, ELAVL2, DCTN5, PLPPR3, FSCN2, SOX1, RUSC2, HINFP, SUGT1, ZFP90, TOR1A, NRSN2, PCSK1N, ZFP28, CBX4, MOCS3, SFXN3, EIF2S3, FBXO34, EPS15L1, ESRRB, CACNB1, KRTAP5-7, PGAP4, DIAPH2, TMEM59L, CLMP, GRK5, TBC1D22A, RNF128, PARP2, SUGP2, SLC25A15, DGCR6, GNG3, PPP4R4, CENPN, CDK5R1, ZDHHC5, MAPRE2, ZNF575, DHDH, FAM90A1
Column: elife-70779-fig8-data2.xlsx-Raw_enrichment_results-Unnamed_296
Caption: of the adjusted p-value of each term. See also Figure 8—source data 1 and **Figure 8—source data 2**  Enrichment results of the genes in the consensus module (colored ‘turquoise’)

Genes (355): DCAF12L2, UNKL, DUT, MAGED2, GPRASP3, TBC1D8B, AVPI1, ATP2A3, PARP2, NETO1, HDAC5, MINK1, ACTR5, DCUN1D2, ZNF441, KCTD1, R3HDM4, NR2E3, ZNF668, RIMBP2, TMEM223, KRT18, SPIN1, PHKB, FBXO3, PRKCG, TIMP2, VPS33B, ABITRAM, RAB3D, B3GNT4, KCTD17, PNMA8B, KLHL33, ALKBH5, R3HDM2, AFG3L2, ASPDH, AMER1, CYTH2, JKAMP, VPS51, SLC47A1, RGS6, WDR74, DNM1L, SYNGR4, ACBD4, WFDC1, INO80C, SLC16A7, CHP2, M6PR, NALF2, RRP12, PPTC7, FBXO27, CMTM4, ZNF28, AP3M2, LCN15, VAPA, HTR7, LHB, GCAT, MCTS2, GPR179, INCENP, PCDH19, HS6ST3, USP20, MED16, NF2, ENTPD6, ABCG4, CCR10, MED31, ATF5, ADRA2A, GINS3, JMJD6, NCR3LG1, GALNT16, FOXH1, CDC50B, LDAF1, RACGAP1, SACS, PCBP3, MSL3, FBXO31, MDGA2, TESK1, NMT1, NKX1-2, CDH3, GLS2, DCAF11, SULT1A2, TP53AIP1, BTBD6, SRC, PPP1R13B, RLIM, FAM168A, CBFA2T3, MLLT3, PDHA1, TMEM132B, PDK3, SYCE1, ZNF778, SVOP, NUDT18, FASTKD5, TOP6BL, WDR44, NIPA2, WNK2, POLE, GEMIN7, ATF7IP2, CYP2A7, GAS7, SACK1H, TINCR, TUBGCP4, RAB40B, PIGQ, EGR2, ZNF689, RPAIN, WDR37, ADAD2, CPEB3, CCND2, GARIN5A, TMED8, ASB12, AKAP5, ITFG1, MEIS3, IRF2BPL, VSTM2L, NRSN2, SNX32, ZFY, MEIOB, SH3KBP1, ARMH4, BTBD18, PVALEF, MLX, NR4A3, KPNB1, CNMD, OBI1, SCN4B, VPS11, GDPGP1, WDR25, F7, CITED1, ZCCHC3, PWWP3B, CHRNA3, CAMK1D, SYT7, BORCS5, PITRM1, FBXL16, CCDC91, ALG8, CDKL5, KAZALD1, ARMC6, MYCBP2, USP31, CMTM1, KLHL26, PDPK1, STAC2, MIEF2, RNF34, SREBF2, NUP50, EIF2S1, SYNDIG1, CDH22, CWF19L1, UBE2S, CHRDL2, TBC1D13, DNAJC25, OCRL, NCAN, NPAS1, NOVA1, CORO2B, KCNG1, MOAP1, VPS33A, PIGT, FBXL19, SNPH, MAPKAP1, SRXN1, RNF215, SLC35E4, ZNF675, DNAJC24, CARM1, BCL11B, ZNF57, KRTAP5-7, SLC6A4, RHOF, RASD2, RBBP7, PANX2, GAREM1, CEND1, MRTFA, B4GALT6, CDKN3, SHROOM2, TTC19, MAZ, TIMM29, CCNA1, TAFA5, LRRC4B, GLCE, RNF20, ABHD12B, WARS1, EIF2AK4, KLHDC4, GABPB1, BICD1, CLTCL1, GRAMD1B, PKMYT1, KNDC1, TRIB3, IRGQ, SPTB, ABRAXAS2, HOMER3, ZXDB, PEG3, HTR2C, RAD21, CSMD3, TERF2, PPP3CB, FAM171A1, WASF3, LIN7A, PTPN5, CYRIB, RBM20, RIC8B, HSPA14, ZIK1, HES7, KREMEN1, ST8SIA1, TDP1, HSP90AA1, ZNF263, POLR3F, ZPR1, CSTF3, RADX, UPF2, CAPN12, LTK, VPS39, MAGEH1, PLCB4, MMP24, AP1S2, ZNF74, FDX2, API5, ZNF41, GLTPD2, SLC35A2, MPP3, PDXDC1, DPY19L2, GNB1L, COL6A1, ZFTA, SLC35E1, GCHFR, FHOD3, ZDHHC22, PATE2, KBTBD6, DACT3, FMNL1, KCNH6, DNAL4, CA11, FAM209B, FTO, TOM1L2, SPIN3, GNB5, ZNF839, INPP5F, CORO1C, GSE1, FAM180B, CDYL2, EFNB2, ICAM5, ATP2A2, INVS, ELOVL3, ESCO1, KCNN4, GRIK4, NPTX1, NPTXR, ARHGDIA, LCTL, TUSC1, SGSH, RAB39B, TUNAR, DUSP14, TM9SF3, ZWILCH, GPR83, HPX, CADM1, ZNF830, JPH3, FAM156A, CABLES2, ZNF470, DPYSL4, FIGNL2, KRTAP5-9, UQCC1, TAOK3, CMIP, AMIGO2, FRMD3, RTL6, UTY, GPN3
Column: elife-70779-fig8-data2.xlsx-Raw_enrichment_results-Unnamed_297
Caption: of the adjusted p-value of each term. See also Figure 8—source data 1 and **Figure 8—source data 2**  Enrichment results of the genes in the consensus module (colored ‘turquoise’)

Paper: PMC9005191 (part 33 of 167)
